Gene lists read by software from the paper's tables and supplementary files (Rummagene). Names were converted to human gene symbols, whatever the organism studied; row order is not kept.

Genes (8): PSMD1, C5, C4A, RPS5, C2, C3, C7, C6
Column: 41598_2021_Article_85615.nxml--Isolates
Caption: referred to as strains C1–C7. The clear zone ratios of pure strains C1–C7 were **3**  The clear zone ratios of isolates in this studyC1C2C3C4C5C6C7X1S1S2S3S4S5

Paper: PMC7971061
